Paper: PMC7080955
Source: Rummagene, which extracts columns of genes from supplementary tables. Genes are given as human symbols even where the study used another organism, and not in the table's order.

Column: fpsyg-11-00381.nxml--Subscale
Caption: values, standard deviations and Cronbach's alpha for the nine subscales can be found in **Table 1**  Number of items, mean value, standard deviation, and Cronbach's α for the nine subscales of the AFSSMAACGCOUFCSTTCNSCAE
Genes (5): CS NAA10 AQP1 ERMAP CTSG
